Paper: PMC7550588
Source: Rummagene, which extracts columns of genes from supplementary tables. Genes are given as human symbols even where the study used another organism, and not in the table's order.

Column: 41408_2020_364_MOESM1_ESM.docx-0-Gene_name
Caption: We retrospectively enrolled **1**  Supplemental material
Genes (26): ASXL1, ATRX, BCOR, BCORL1, BRAF, CALR, CBL, CBLB, CBLC, CDKN2A, CEBPA, CSF3R, CUX1, DNMT3A, ETV6, EZH2, FBXW7, FLT3, GATA1, GATA2, GNAS, HRAS, IDH1, IDH2, IKZF1, JAK2

Column: 41408_2020_364_MOESM1_ESM.docx-0-Gene_name_1
Caption: We retrospectively enrolled **1**  Supplemental material
Genes (27): JAK3, KDM6A, KIT, KMT2A, KRAS, MPL, MYD88, NOTCH1, NPM1, NRAS, PDGFRA, PHF6, PTEN, PTPN11, RAD21, RUNX1, SETBP1, SF3B1, SMC1A, SMC3, SRSF2, STAG2, TET2, TP53, U2AF1, WT1, ZRSR2

Column: 41408_2020_364_MOESM1_ESM.docx-2-Genes
Caption: We retrospectively enrolled **1**  Supplemental material
Genes (25): ASXL1, BCOR, BCORL1, CALR, CUX1, DNMT3A, ETV6, EZH2, GATA2, GNAS, IDH1, JAK2, KRAS, MPL, NOTCH1, NRAS, PHF6, RUNX1, SETBP1, SF3B1, SRSF2, STAG2, TET2, TP53, U2AF1

Column: 41408_2020_364_MOESM1_ESM.docx-6-Variable
Caption: We retrospectively enrolled **1**  Supplemental material
Genes (25): ASXL1, BCOR, BCORL1, CUX1, DNMT3A, ETV6, EZH2, GATA1, GATA2, GNAS, IKZF1, KDM6A, KRAS, NOTCH1, NRAS, PHF6, RUNX1, SETBP1, SF3B1, SRSF2, STAG2, TET2, TP53, U2AF1, ZRSR2
